Paper: PMC11332012
Gene lists read by software from the paper's tables and supplementary files (Rummagene). Names were converted to human gene symbols, whatever the organism studied; row order is not kept.

Column: jitc-12-8-s005.pdf-0-marker
Genes (25): BCL6, CD101, CD14, CD27, CD274, CD28, CD38, CD4, CD69, CD8A, CEACAM8, CTLA4, ENTPD1, EOMES, HAVCR2, ITGA1, ITGAE, KLRC1, LAG3, NCAM1, PDCD1LG2, PTPRC, TBX21, THBD, TNFRSF9
